Paper: PMC7344318
Gene lists read by software from the paper's tables and supplementary files (Rummagene). Names were converted to human gene symbols, whatever the organism studied; row order is not kept.

Column: Table_3.DOCX-0-Supplementary_Table_3_Analysis_association_with_cellular_compartment_of_17_proteins_identified_with_links_to_MAPC_cells_and_MSC_in_the_literature_using_Cytoscape; fimmu-11-01226.nxml--Protein; Table_1.DOCX-0-Supplementary_Table_1_Analysis_of_17_proteins_with_links_to_MAPC_cells_and_MSC_in_the_literature_using_Cytoscape
Caption: Many of these had strong tissue associations with the bone marrow and the liver (**Supplementary Table 3**)  Click here for additional data file
Genes (17): IL1RN, EZR, IGFBP7, TIMP1, STIP1, HYOU1, ICAM1, EGFR, SERPINA4, CDC42, IL6, MAPK4, IL33R, SERPINE1, ITGAL, FSTL1, GRB2
